Paper: PMC11434037
Source: Rummagene, which extracts columns of genes from supplementary tables. Genes are given as human symbols even where the study used another organism, and not in the table's order.

Column: ADVS-11-2309885-s002.pdf-4-SELL
Genes (36): ACOT7 BATF BHLHE40 BLOC1S1 CARHSP1 CCR7 CDKN3 CERS5 CREB3 CREB3L2 CXCL13 CXCR5 EPAS1 FARSA FOXP3 GFI1 ID3 IL2RA LDHA LEF1 MBD2 MRPL28 MRPS17 MYBL2 NDRG1 P4HA1 RBPJ SLC2A1 TCF7 TPI1 TUBB6 VDR VEGFA ZBTB32 ZFAND6 ZMIZ1
